Source: Rummagene, which extracts columns of genes from supplementary tables. Genes are given as human symbols even where the study used another organism, and not in the table's order.

Genes (5): ANPEP, CD14, CD34, CD36, FUT4
Column: DataSheet_1.docx-2-Antibody
Caption: went on to receive intensive chemotherapy within the AML14 and AML15 NCRI trials ( **Supplementary Table 1**)  Click here for additional data file

Paper: PMC9191576
